Gene lists read by software from the paper's tables and supplementary files (Rummagene). Names were converted to human gene symbols, whatever the organism studied; row order is not kept.

Genes (12): CEACAM1 CEACAM16 CEACAM18 CEACAM19 CEACAM20 CEACAM21 CEACAM3 CEACAM4 CEACAM5 CEACAM6 CEACAM7 CEACAM8
Column: fgene-12-702889.nxml--Gene_name
Caption: the dog CEACAM proteins were, on average, 43.7% similar to the dog CEACAM24 protein (**Table 2**)  Homology of dog and human ceacam proteins to dog CEACAM24 proteinCEACAM1CEACAM16CEACAM18CEACAM20CEACAM23CEACAM24CEACAM28CEACAM3035.6CEACAM3CEACAM4CEACAM5CEACAM6CEACAM7CEACAM8CEACAM19CEACAM2139.9

Paper: PMC8383343
